Paper: PMC11751800
Source: Rummagene, which extracts columns of genes from supplementary tables. Genes are given as human symbols even where the study used another organism, and not in the table's order.

Column: main.nxml-Table_1-HGNC_symbol; main.nxml-Table_1-Row_names; mmc2.pdf-2-Unnamed_0
Genes (17): SUV39H1 DZIP3 EPC1 TET2 APOBEC3A PELP1 LEO1 SMARCAL1 CBLL1 HASPIN TLK1 USP49 ATXN7 PADI2 RB1 ZNF687 TAF6

Column: mmc1.pdf-0-Marker; mmc2.pdf-7-Marker
Genes (8): PTPRC CD38 MME IL3RA THY1 CD19 KIT CD34

Column: mmc1.pdf-1-Marker; mmc2.pdf-8-Marker
Genes (5): CD14 PTPRC CEACAM8 FUT4 MME

Column: mmc1.pdf-2-Gene; mmc2.pdf-9-Gene
Genes (5): PECAM1 GAPDH VCAM1 SELP ICAM1
